Source: Rummagene, which extracts columns of genes from supplementary tables. Genes are given as human symbols even where the study used another organism, and not in the table's order.

Genes (7): TP53 TET2 DNMT3A JAK2 PPM1D SF3B1 ASXL1
Column: AJH-100-1049.nxml-TABLE_1-Abbreviation

Paper: PMC12067151
